Paper: PMC13056095
Gene lists read by software from the paper's tables and supplementary files (Rummagene). Names were converted to human gene symbols, whatever the organism studied; row order is not kept.

Column: pnas.2509980123.sapp.pdf-1-PH3
Genes (9): TBR1 GFAP SATB2 MAP2 FOXG1 SOX1 POU3F2 BCL11B OTX2

Column: pnas.2509980123.sd01.xlsx-Fig_1m_Hierarchical_Clustering-Unnamed_1
Genes (10): C7 C2 C9 C12orf57 C3 SUPT20H PLAC8 C6 C5 C4A

Column: pnas.2509980123.sd02.xlsx-Fig_2b_Fig_S9-Unnamed_27
Genes (41): SHMT1 PGAM1 PGD KGD4 MVK TALDO1 TKT FDFT1 PKM IDI1 TPI1 PFKM PGM1 CS HK1 SHMT2 MTR ENO2 ENO1 FH ALDOC GYS2 GAPDH PDP1 NDUFB6 GPI ACLY FASN ACO2 MDH2 ACACA G6PD GBE1 PGK1 PYGB IDH2 PGLS LDHB LDHA SLC25A1 PFKL

Column: pnas.2509980123.sd02.xlsx-Fig_2b_Fig_S9-Unnamed_33; pnas.2509980123.sd03.xlsx-Fig_3a-Unnamed_33
Genes (46): ACLY SLC25A1 PGM1 GPI G6PD NDUFB6 MDH2 AHCY TPI1 PKM ACO2 SHMT2 FASN TKT IDI1 GBE1 PGD MAT2B LDHA MVK PGLS ALDOC KGD4 PFKL ENO1 PYGB ENO2 MTHFD1 CS GYS2 FH PFKM SHMT1 PGK1 IDH2 PDP1 MTR TALDO1 DNMT1 GAPDH HK1 PGAM1 ACACA LDHB FDFT1 MAT2A

Column: pnas.2509980123.sd02.xlsx-Fig_2b_Fig_S9-Unnamed_40
Genes (25): FASN HMGCS1 ACO2 IDH2 NDUFB6 FH FDPS MVD LSS IDI1 ACLY UGP2 MVK G6PD ALDOC ACACA MDH2 PDP1 HK1 SLC25A1 PGLS DHCR7 DHCR24 FDFT1 LDHA

Column: pnas.2509980123.sd02.xlsx-Fig_S9_Pearsons_Correlation-GeneName
Genes (15): PKM HK1 ENO2 PGK1 TPI1 ENO1 PFKL ALDOA ALDOC PGAM1 LDHA LDHB PFKM GPI GAPDH

Column: pnas.2509980123.sd03.xlsx-Fig_3a-Unnamed_27
Genes (37): GPI GAPDH KGD4 SHMT1 HK1 TPI1 PGK1 LDHB MVK FDFT1 FH TALDO1 ENO2 LDHA PGD PFKL IDH2 PKM PDP1 NDUFB6 ACACA CS MTR ALDOC SLC25A1 ACO2 PGLS SHMT2 ACLY MDH2 PFKM G6PD TKT ENO1 IDI1 FASN PGAM1

Column: pnas.2509980123.sd03.xlsx-Fig_S11-Unnamed_1
Genes (15): SYNJ1 SERPINE2 MECP2 TPPP3 CAMK1 MAP2 NCAM1 TPPP CAPS CAMK2G GAP43 AMPH ACTR1A CALB1 VAMP3

Column: pnas.2509980123.sd04.xlsx-Fig_4_h-l-Gene_Name_1
Genes (51): KGD4 PGAM1 TALDO1 HMGCS1 FDPS MVD ACLY GPI ENO2 PDP1 PGM1 SLC25A1 FH NDUFB6 TPI1 AHCY CS FDFT1 TKT FASN PKM DHCR24 PGLS LDHA PGK1 G6PD ALDOC UGP2 MAT2B IDH2 MDH2 HK1 DHCR7 SHMT2 LSS PMVK ACO2 PYGB DNMT1 ALDOA PFKM MTHFD1 GAPDH PGD AGL PFKL MAT2A ACACA IDI1 LDHB ENO1
